Paper: PMC6606986
Gene lists read by software from the paper's tables and supplementary files (Rummagene). Names were converted to human gene symbols, whatever the organism studied; row order is not kept.

Column: JMD2-48-26-s002.xlsx-16_1_Mb-hg19_kgXref_geneSymbol
Caption: and of those about 41 appear to have function unrelated to BCKDH activity (Table **S1**)  Supplementary Table 1 Supplementary File  Click here for additional data file
Genes (51): NPY4R, ANXA8L1, RASSF4, FRMPD2, SYT15, AGAP4, GJD4, MARCHF8, ANKRD30BL, WASHC2A, ZNF22, PARD3, RET, GDF2, ARHGAP22, ZNF485, FZD8, CXCL12, MAPK8, HNRNPF, CUL2, ZNF248, OR13A1, ZNF37A, ZFAND4, RBP3, CCNY, ZNF239, PTPN20, CREM, ZNF488, BMS1, ALOX5, GPRIN2, FXYD4, FAM25C, WASHC2C, ANXA8, RASGEF1A, ZNF33A, GDF10, ZNF33B, ZNF32, ZNF25, WDFY4, DEPP1, TMEM72, AGAP9, ZNF487, CSGALNACT2, ANKRD30A

Column: JMD2-48-26-s002.xlsx-16_3-hg19_kgXref_geneSymbol
Caption: and of those about 41 appear to have function unrelated to BCKDH activity (Table **S1**)  Supplementary Table 1 Supplementary File  Click here for additional data file
Genes (52): LRRC18, ANXA8, ALOX5, ZNF488, ARHGAP22, FAM25C, ZNF33A, GDF10, ANKRD30A, SYT15, ANXA8L1, ZNF485, BMS1, ZFAND4, ZNF248, MARCHF8, GPRIN2, MAPK8, HNRNPF, AGAP4, CUL2, GDF2, CREM, ANKRD30BL, ZNF487, ZNF32, RASGEF1A, TMEM72, ZNF25, CCNY, OR13A1, CXCL12, WDFY4, RASSF4, NPY4R, DEPP1, ZNF33B, WASHC2C, RET, PTPN20, GJD4, ZNF37A, CSGALNACT2, ZNF239, FZD8, FXYD4, PARD3, FRMPD2, RBP3, WASHC2A, ZNF22, AGAP9
